Paper: PMC9527514
Gene lists read by software from the paper's tables and supplementary files (Rummagene). Names were converted to human gene symbols, whatever the organism studied; row order is not kept.

Column: noac036.nxml--Executive_functioning_SD_-2; noac036_suppl_supplementary_table_s7.docx-3-Protein
Caption: analyses (P < .1) for memory, executive functioning, and psychomotor speed are shown in **Supplementary Table 7**  Click here for additional data file
Genes (7): ATRX, BDNF, LRP4, NLGN3, SLC1A3, SLC6A11, SRF
